Paper: PMC12731108
Gene lists read by software from the paper's tables and supplementary files (Rummagene). Names were converted to human gene symbols, whatever the organism studied; row order is not kept.

Column: cancers-17-03931.nxml-Table_3-Gene
Genes (7): MEIKIN, DDX42, PGBD4, DIRAS3, STK25, RPS6KA4, ATG3
